Paper: PMC7479476
Source: Rummagene, which extracts columns of genes from supplementary tables. Genes are given as human symbols even where the study used another organism, and not in the table's order.

Column: OMCL2020-9503562.nxml--Name
Caption: us more potential biomarkers as well as therapeutic targets for the management of IDD (**Table 1**)  Function characterization of epigenetic alterations in IDD in text/H3K27me3PARK2WNT5ACARD14EFHD2RTKN2MAPKAPK5PRKCZmiR-21miR-146amiR-98miR-494miR-132SPARC
Genes (8): CARD14, EFHD2, MAPKAPK5, PRKCZ, PRKN, RTKN2, SPARC, WNT5A
